Gene lists read by software from the paper's tables and supplementary files (Rummagene). Names were converted to human gene symbols, whatever the organism studied; row order is not kept.

Genes (249): DPM1 BOK KCNE1 NPLOC4 TNFSF10 TMX1 BET1 STAT3 MCL1 WNT1 IL7 RTN1 NCK1 KDELR1 ATM DSC2 HIF1A UBXN4 MGST1 SCFD1 TNF ATP2A3 TRIP11 FOXO1 HSD11B1 HLA-DRB1 FMR1 RAB2A FKBP5 KRT14 KCNJ11 ERN1 GABARAPL1 NOX4 SERPINE1 HLA-A POR RAB10 EIF2AK3 ORMDL3 PRNP SEC16A TOMM40 KTN1 DNAJA1 ZDHHC6 ATXN3 SLC2A1 LMAN1 GOLPH3 CAT PKD2 SELENOK ITPR2 BAK1 AIF1 EIF2AK2 DPM2 ERP29 ERGIC2 UBE2J1 LRRK2 ERO1B RUNX2 CST3 TMX3 COPB1 CAPN1 BBC3 CREB1 HSP90B1 PLOD2 PRKCSH IGF1 UBA52 UFM1 MMP9 ALG13 NOTCH3 SEC62 TARDBP SLC8A1 AKAP9 CP HSPB1 TLR2 SEL1L FAS MAP3K5 SELENOF FASLG NR3C2 TRAM1 CALHM1 ESYT2 AKT1 SELENOS VCAM1 SSR3 SERP1 SERPINA3 NLRP1 OPA3 ESR1 HSPA2 UBE2D1 ERAP2 COL9A2 MMP2 PTGS1 SGPP1 HLA-DRA JPH2 STX18 BECN1 TGM2 DERL3 RECK SERPINI1 DSG3 TIA1 HERPUD1 ALG3 SEC31B CD8A CASP4 SIRT1 ERLEC1 SEC63 SLC26A2 EGFR DUSP19 SFTPC CCL2 PPP1R15B SPP1 TLR4 TAP1 NFE2L2 C1S SAR1B ERP44 CEBPB CYB5R4 FICD UBQLN4 ERAP1 CSTB SVIP UFL1 HSD11B2 RCN2 UBC NR3C1 IVL IL10 CD4 GLA EBP USO1 PDIA3 TMED4 VDAC1 FPR2 C9orf72 DNAJB9 BCL2L11 ITPR1 CASP3 SCAMP5 PRKAA1 TAP2 RNFT1 EDEM3 TMED7 MIA2 MAN2A1 CASP8 SYVN1 FGFR3 PTEN CHERP JKAMP SRPRA OSBPL8 GSTP1 CYBB NUPR1 TMCC1 ALG1 ICAM1 MAN1A1 TGFB1 HSPA6 EDEM1 G6PC3 GOSR1 CXCR4 ITIH4 SIGMAR1 CD40 VAPB GJB2 TAPBP SOD2 UBB FOXRED2 DSP F8 ERN2 IFNG SEC23B CREB3L1 SPAST C1R RSAD2 NFKB1 CASP7 CCDC88B DERL1 MAPK9 PSMD2 BNIP1 MAPK10 OSBPL3 NGLY1 SERPINA1 JUP GJA1 PML MBTPS2 PIK3CG DNAJB1 CREBRF PCSK9 MAP2K1 HLA-B ACE PSEN2 UBQLN2 COL1A1 FBXO6 TRAPPC2 CYB5R3 MTTP NLRP3 COG7 PLN RAB6A
Column: 41598_2023_35031_MOESM5_ESM.xls-Sheet1-Table_S4_Genes_associated_with_OS_of_melanamo_patients_in_the_univaraiate_cox_regression_analysis
Caption: ERGs that were significantly associated with OS of melanoma patients (P < 0.05) (Table **S4**)  Supplementary Table S4

Genes (784): VAPA GPT SHH TAPBP DPM2 MBTPS2 MYC CYP1A2 PRKCD F9 EIF2AK1 DHCR24 SLC26A2 TRAPPC2 ELN GJB2 EDEM3 FOXO3 SGK1 BNIP1 FBXO6 STING1 KDELR2 TRPM4 PDIA3 SEC22B BDNF CREB3 SURF4 ELAVL1 UBE4B STAU1 TRPV4 DSC2 TMEM33 CPT2 CKAP4 NPPB PRDM10 SERPINE1 HSPA6 VCAM1 POMC ERLIN2 LDLR NPLOC4 UFL1 UBA52 PRKAA1 PIK3R1 UGGT2 SLN ENO2 TAP2 VAPB CREB3L2 HSPA9 BCL2L11 CST3 RCN2 NOTCH1 TTN AMFR TGFB3 ALG1 FOS SERPINI1 TOR1A SEC62 CEBPB FICD XBP1 ADIPOQ SEC61B DSPP CALR HLA-DRB3 SEC31B RER1 MAN2A1 GATA1 STX18 RHBDD1 UBQLN4 JPH3 ACTC1 UBE2K NR3C1 ADAMTSL1 EPM2A CPQ SLC8A1 HSP90B1 ERP29 GSR ICAM1 CYP21A2 TPP1 PRKCSH BSCL2 TG DPAGT1 SREBF2 TLR9 ALG11 TNF SGTA OSBPL8 TMEM208 CSTB SSR2 TP53 DNM1L KCNQ1 CCDC47 DNAJA1 TMED2 TAP1 GSTP1 SIGMAR1 DDRGK1 CXCL8 ATP2A1 ERAP2 RPSA ITIH4 PTK2 PSMA5 PPP1R15A SEC63 RAB10 HSD17B10 VCP IGF1 COMP CANT1 CASP7 CYP2E1 TNFRSF1A DNAJB2 ORAI1 ERAP1 TXNIP TYR GOLGA2 VEGFA PLOD2 SOD1 CLN3 HFE TGFB1 RBX1 EEF2 EGR1 CTSD FN1 MMP2 SERPINA1 PML SEC61A1 PTEN HSPB1 RNF186 HEXA SLC2A1 DMPK FASLG DERL1 PPARGC1A BOK TLR2 ASPH STIP1 NQO1 TCF7L2 HSPA1A CACNA1C ARSG SCAMP5 TNFSF10 SHC1 FUS SEC23A COMT ORMDL3 SESN2 CRYAA DAB2IP MYOC CAT NNT DNAJB1 NFKB1 MYH6 IL10 SCAP CASP12 QDPR GET3 MAN1B1 F8 FKBP10 KPNB1 HLA-B HLA-A AGTR1 TLR4 CYB5A PKP2 GANAB CASQ1 CACNB4 OS9 CD4 GORASP2 PTGS2 TGM2 GOSR1 DDIT3 CDC42 USO1 LRP5 CREBRF DRD5 KDELR1 TMTC3 SNAP25 KCNJ11 HSD11B2 DNAH8 TRIB3 TMEM117 TMCO1 EGFR TMX1 RPN2 CAMK2G BMP2 GOLPH3 UFD1 CASP2 SCN2A ATP2C1 APP DSP TMEM259 SEC23B SSR3 VCL ZC3H12A G3BP1 NGLY1 MAPK1 PON2 TMEM214 TMED4 STX17 EIF2AK3 HLA-DRB1 ALG2 LMNA RAB1B CRH ARSA ABCC8 THBS1 CAV3 PRDX1 PRKAA2 P4HTM GFAP ERP44 HSF1 GAPDH MAPKAPK2 MARCHF6 RNF139 PSMD2 PIK3CG STARD3 ADRB2 UBXN8 MTTP FLNB NCK1 GPX1 DSG2 DERL2 FPR2 RTN4 SERPINA7 LMAN2 JPH2 INPP5K IER3IP1 MGST1 ITPR3 SELENOS TXNDC5 MAPK10 HIF1A SEC24C CDH2 AUP1 FOXRED2 CRP FKBP5 SREBF1 NOTCH3 LIPC APOA1 KRT14 TXNDC12 NPC1 GPER1 COG7 CYCS G6PC1 MOGS MCL1 INSR RHOA ZDHHC6 CAPN1 RNFT1 RYR2 ALG3 ATF3 SERP2 BAX GSK3B IGF2R RCN1 MAPT DUSP19 DSG3 RELA ERO1B HSPA5 SLC6A4 HSPD1 BAK1 AQP11 EIF2S1 HSD17B12 VKORC1 ESYT1 PRNP SRPRB CTSK SEC11A HSPH1 SKP1 GABARAP SELENON LGI4 NLRP3 CDKAL1 BCAP31 AGR2 ANK2 G6PC3 SOAT1 SEC23IP TRAF2 SEL1L ATXN3 MBTPS1 CDKN1A OSBP COL9A1 AVP SERPINH1 COL1A1 SAR1A DNAJB9 ERN2 COL1A2 MAPK9 ESYT2 CASP8 MAN1A1 TOMM40 DERL3 NFE2L2 YKT6 TFEB SHISA5 SCN4A ERN1 ALG13 LPL PPARA SYVN1 CCL2 CDIPT UBAC2 RNF5 SERPINC1 DMD MGAT5 PDIA2 MAPK8IP1 CYBB CALM1 PDIA6 ARSH IL7 UBQLN1 SELENOK HSPA1B TOR1B FGFR3 INSIG1 FMR1 RPS27A NUPR1 EGF UGGT1 MDM2 TMEM43 NSFL1C HM13 SSR4 HSPA8 MIA2 OPA3 NOX4 COL9A3 TMED10 ATF6B CISD2 MAPK8 MPO CCND1 BAG1 TRDN CXCR4 SELENOF PKD1 UBE2J1 SERPINA2 OXT ERGIC3 GP6 TTR SIL1 CALR3 MAP1LC3A HERPUD1 NPY VWF HLA-DRA ATXN2 SRC GLA UBE2D2 RAB2A SPP1 SFTPC ERGIC2 MATN3 BCL2L1 DNAJC3 JPH1 DES PIEZO1 NFE2L1 HMGB1 COL2A1 POR GUSB ALB EIF2AK2 RPN1 SAR1B SOX9 PMM2 RAC1 UBE2J2 XDH UBB ERLEC1 TERT BRCA1 ERMP1 PTH ERO1A COL10A1 CREB3L3 GBF1 TMED7 GABARAPL1 STBD1 CCDC88B EEF1A1 PTGIS KCNE1 RB1 GET4 KNG1 NR3C2 MAP1LC3B PNKD ATF6 EIF2AK4 PSEN2 KCNH2 CD36 BACE1 HSPA1L TRIM13 PPP1CA SCN5A TARDBP ESR1 SGPP1 G6PD SVIP PPIB IREB2 ECPAS ITGB1 MAPK14 DNAJB12 TMED9 PLA2G6 SET C1S VDAC1 SP1 CYP1A1 NLRP1 SOD2 FAS CIB1 CFTR UFM1 EPO BCL2 BBC3 HTT NHLRC1 MMP9 CALHM1 ADAM10 SERP1 EDNRA EDEM2 APOE NOS2 INS MTOR RSAD2 APAF1 STIM1 NOS1 SCG5 LEP STUB1 CTSB CRYAB DNAJB11 PTPN11 JKAMP CP PPARG CAPN2 HTRA2 CASQ2 CREB1 SSR1 IFNG APEX1 CHERP CLGN PRKN CREB3L1 ERLIN1 CLCN1 PRKCA AFP GPR37 TF SLC37A4 ELANE RNF185 LRRK2 TIA1 MYH7 ICMT HSD11B1 PPP1R15B HSPA4 LPIN1 PRL PTGS1 BAG6 OSBPL3 KDR CANX STT3A DPM1 TXN SEC31A TRIP11 TUSC3 RTN3 DNAJC10 UBXN4 SGPP2 COPA MAP2K7 SCD SCFD1 SRPRA CES1 ACAN CASP4 AGER UBE2G1 MAP2 GJA1 U2AF1 HSP90AB1 MATN1 UBE2D3 GBA1 EIF4E IAPP TNFSF11 VIM CERT1 UBE2G2 PON1 IGF2BP2 AKAP9 CCR6 IL6 PARK7 RRBP1 ATF4 UBE2D1 PTPN1 TFRC SEC16A TRAM1 CYB5R3 PDIA4 FABP1 CYBA SIRT1 TEX264 COL9A2 PRDX4 PARP1 EDEM1 TRPC4 MAPK3 SDF2L1 DDOST SEC24B JUN HMGCR ACP1 WFS1 ABL1 IVL AGR3 CR2 BSG KEAP1 DHCR7 DYSF CRHR1 C9orf72 ERP27 LMAN1 JUP BECN1 CASP9 AIF1 KTN1 RECK FOXO1 PINK1 FKRP MANF FKBP14 P4HB AKT1 FAF2 RAB6A TRPC1 ZFAND2B BGLAP CACNA1S PLN USP19 RYR3 SPAST ALOX15 ATP2A3 AIFM1 ARL6IP1 UGT1A1 HMOX1 TMBIM6 TTPA COPB1 LNPK CYB5R4 CDKN3 PIGN STAT3 CDK1 CTNNB1 UBC PKD2 ACE SERPINA3 EDN1 IL1B APOB CD40 HSPA2 NCK2 GCG BRSK2 TFG HYOU1 ITPR1 F2 PXN APOA4 C1R CD8A CLU ATP2A2 YOD1 SRP68 SEC61G ANXA5 MAP3K5 RUNX2 CASP3 TH NGF GSTM1 H6PD ITPR2 WNT1 RTN1 PSEN1 TMCC1 UBL4A PCSK9 PDCD6 FURIN EMD ATM PRDX5 RAB1A CUL1 DCN SNCA BET1 HP MAP2K1 NOS3 CDK5 SQSTM1 HSP90AA1 EBP MFN2 CAV1 RYR1 SEC13 M6PR JPH4 CNGA3 UBQLN2 TMX3 TNFRSF10B
Column: 41598_2023_35031_MOESM4_ESM.xls-Sheet1-Table_S3_ER_stress-related_genes_with_a_relevance_score_of_not_less_than_7_total_number_of_genes_787
Caption: of 787 ERGs were identified in 458 melanoma patients from the TCGA project (Table **S3**)  Supplementary Table S3

Paper: PMC10203260
